Source: Rummagene, which extracts columns of genes from supplementary tables. Genes are given as human symbols even where the study used another organism, and not in the table's order.

Genes (6): CCT7, KRT8, CACYBP, HSPA8, GLOD4, TKT
Column: ac-2020-00899-0128.nxml--Protein_identifier
Caption: staining intensity (spot No. 8005) to high intensity (spot No. 4405), as shown in **Table 1**  List of arginine-methylated proteins identified by mass spectrometryMAPREGLOD4HSPA8CK8TKTCACYBPCCT7

Paper: PMC8898628
